Paper: PMC6307807
Source: Rummagene, which extracts columns of genes from supplementary tables. Genes are given as human symbols even where the study used another organism, and not in the table's order.

Column: JCMM-23-670-s002.xlsx-A_-_5mC_change_GCC-CpG_Illumina_Symbol
Caption: published.5, 9 The microarray data sets are available via GEO (ncbi.nlm.nih.gov/geo/) (GSE76709; GSE71239; Data **S1**)  Click here for additional data file
Genes (11): BRCA1, EEF1E1, MCPH1, NHSL1, PPP1R3C, RNF212, SH3PXD2A, TRAPPC9, TRIM27, TULP1, ZC3H13

Column: JCMM-23-670-s002.xlsx-A_-_5mC_change_GCC-CpG_Illumina_Symbol_1
Caption: published.5, 9 The microarray data sets are available via GEO (ncbi.nlm.nih.gov/geo/) (GSE76709; GSE71239; Data **S1**)  Click here for additional data file
Genes (9): BTBD9, FOXF1, GFI1, ISM1, KSR2, MPC1, PPP3R1, RHBDD1, SGO1

Column: JCMM-23-670-s002.xlsx-A_-_5mC_change_GCC-CpG_Illumina_Symbol_2
Caption: published.5, 9 The microarray data sets are available via GEO (ncbi.nlm.nih.gov/geo/) (GSE76709; GSE71239; Data **S1**)  Click here for additional data file
Genes (7): EBF4, HIC1, LPGAT1, RHOBTB2, SMIM21, TULP1, ZNF282

Column: JCMM-23-670-s002.xlsx-A_-_5mC_change_GCC-CpG_Illumina_Symbol_3
Caption: published.5, 9 The microarray data sets are available via GEO (ncbi.nlm.nih.gov/geo/) (GSE76709; GSE71239; Data **S1**)  Click here for additional data file
Genes (15): CACNA2D3, CCDC172, FBXL12, FLNB, ISY1, LPGAT1, MST1R, MYORG, NXN, PAX7, PKNOX1, PLAU, UNCX, WNT3, ZNF529

Column: JCMM-23-670-s002.xlsx-C_-_Dereg_genes-DHRS2_only
Caption: published.5, 9 The microarray data sets are available via GEO (ncbi.nlm.nih.gov/geo/) (GSE76709; GSE71239; Data **S1**)  Click here for additional data file
Genes (61): ANKRD1, ANKRD20A1, ANKRD30A, BLVRB, CCBE1, CDKN2D, CFAP74, CHRNA5, CKB, COTL1, CREG1, CSAD, DHRS2, DLX3, FCAR, FUCA1, GFOD1, GINS4, GNAI2, GPC2, GRIPAP1, HELZ2, HSPA1B, KIF1A, KIFC2, KLHL29, LIPA, LRRFIP1, LZTS1, MAST3, MBTD1, MIGA1, MIMS2, MINDY1, MSRB1, MT2A, NAP1L5, NKD2, NPAS1, NQO2, PCYOX1, PLEKHB2, PNPLA8, POLR3GL, PTGR2, SCML1, SEMA3E, SH2B3, SHROOM4, SLC1A5, SLC2A14, ST6GALNAC3, STAT1, SYTL2, TSPAN7, WIPI1, XRCC2, ZNF483, ZNF669, ZNF69, ZSWIM6

Column: JCMM-23-670-s002.xlsx-C_-_Dereg_genes-both
Caption: published.5, 9 The microarray data sets are available via GEO (ncbi.nlm.nih.gov/geo/) (GSE76709; GSE71239; Data **S1**)  Click here for additional data file
Genes (114): AAMDC, ABCB9, ACSL3, ADAM15, ADRB2, ARL4A, ASMTL, ATF3, ATG2A, AVPI1, B2M, BAIAP2, BCL6, BHMT, C1QL4, CBX4, CCN1, CCN2, CITED2, CLDN10, CRABP2, CRISPLD2, CYB5R1, DDIT4, DHDH, DNAAF3, DNAJB1, DUSP1, EEF1A2, ELAVL3, ELF3, ELOVL5, ENPP2, FLRT3, FOS, FZD9, GADD45A, GADD45B, GAMT, H1-2, H2AC11, H2AC25, H2AC6, H2BC21, H2BC5, H3C4, H3C7, H3C8, H4C14, H4C15, HBA2, HBQ1, HES6, HSPA2, ID2, IER5, IFI6, INSIG1, JUN, KRT19, KRT8, LFNG, LMTK3, MAFB, MAP1LC3A, MKNK2, MT1E, MT1H, MYC, MYLIP, NDRG4, NEFH, NEFM, NEU1, NPC1, NPL, NPTX2, NXF1, ODAD3, PFKFB3, PMEL, PRODH, PRPH, RAB24, RAP1GAP, REEP6, RGL1, RGS10, RGS16, RGS2, RHOB, RPRML, SERPINI1, SEZ6L2, SHD, SLC29A4, SLC9A1, SPP1, STC1, STMN2, SYT11, TMEFF2, TNFRSF10B, TNFSF9, TOX2, TSC22D1, TUBA4A, TXNIP, UBE2L6, VAMP1, VASN, ZCCHC12, ZFP36, ZNF280A

Column: JCMM-23-670-s002.xlsx-C_-_Dereg_genes-DHRS2_-_-_only
Caption: published.5, 9 The microarray data sets are available via GEO (ncbi.nlm.nih.gov/geo/) (GSE76709; GSE71239; Data **S1**)  Click here for additional data file
Genes (48): ACBD7, ALDOC, ALPG, BTG1, CD79B, CDKN1C, CEBPA, CLIP3, CTH, DPYSL4, FAM43A, FBXO32, FSCN1, FTCD, H2AC18, H2AC19, H2AC20, H2AJ, H4C8, HBA1, HEY2, HOXD1, IRF7, ISG15, KRT18, KRT81, LAMP3, LIPG, LMCD1, MSX1, NHERF1, NPTX1, NR1H4, PEG10, PLAT, PLK5, PLTP, SELENOP, SERTAD1, SIPA1, SLC16A3, SLC8B1, SNAI2, SOX3, TRPM4, TUBB2B, TUFT1, ULBP1

Column: JCMM-23-670-s002.xlsx-C_-_Dereg_genes-DHRS2_only_1
Caption: published.5, 9 The microarray data sets are available via GEO (ncbi.nlm.nih.gov/geo/) (GSE76709; GSE71239; Data **S1**)  Click here for additional data file
Genes (51): ADAMTS9, ARHGAP23, ARHGAP28, ARID1A, BRPF3, CCDC102A, CDO1, CNR1, CYB5R2, DAZAP1, DCPH1, DCTD, DCTN5, EFEMP1, GMPR, GPER1, GPX2, GTF2IRD2B, HNRNPH3, INAVA, ITGB5, KCTD15, KYNU, LANCL2, LBH, MACROH2A2, MTA3, NQO1, NR2F6, PUF60, RAB34, RBM24, SH2D4A, SLC39A1, SMCO4, TAGLN, TCL1B, TIMCC, TMBIM4, TMEM178A, TMEM64, TMEM98, TMTC1, TRIM2, TRIM8, TSHZ3, VENTX, WSB2, ZHX2, ZNF532, ZSCAN10

Column: JCMM-23-670-s002.xlsx-C_-_Dereg_genes-both_1
Caption: published.5, 9 The microarray data sets are available via GEO (ncbi.nlm.nih.gov/geo/) (GSE76709; GSE71239; Data **S1**)  Click here for additional data file
Genes (61): ABHD12B, ADI1, ALYREF, ANXA3, ATF5, ATN1, BCL11B, CAP2, CDK2AP1, DHRS3, DPPA4, EDN1, EGFLAM, FAIM, FAR2, FGF13, GTF3C6, HCAR1, HCFC1, HDGF, HMGN2, HNRNPUL1, IFNGR2, IGF1, INPPL1, KCNIP4, LRRC41, MAPK13, MSC, NANOG, NSMAF, NUAK1, NUDT15, PDPN, PHLDA3, PITX1, RAB15, RANBP1, RBPJ, RBPMS2, RCC2, RCN1, SCGB3A2, SCRN1, SEPHS1, SERPINH1, SMAGP, SPRY4, SUMO3, TCEA1, TEAD2, TRIB3, TRIML2, TRIP6, TRMT5, TYMS, U2AF2, UBE2Q2, YAP1, ZC3HAV1, ZMYND11

Column: JCMM-23-670.nxml--Gene
Caption: within the coding sequence of DHRS2 in each clone were detected by PCR (Figure S**1**)  Oligonucleotides used in this studyARID1AATF3CDKN1ADHRS2DHRS2 genotyp. primer pair 1DHRS2 genotyp. Primer pair 2DUSP1FGF13FOSGADD45BGAPDHID2MYCP53RHOBTUFT1VAMP1ZMYND11
Genes (16): ARID1A, ATF3, CDKN1A, DHRS2, DUSP1, FGF13, FOS, GADD45B, GAPDH, ID2, MYC, RHOB, TP53, TUFT1, VAMP1, ZMYND11
